Paper: PMC13722059
Gene lists read by software from the paper's tables and supplementary files (Rummagene). Names were converted to human gene symbols, whatever the organism studied; row order is not kept.

Column: v1.xml-Table_1-Gene_name
Genes (8): ABL1, AKT1, ERBB2, ESR1, GAPDH, MTOR, PIK3CA, SRC
